Gene lists read by software from the paper's tables and supplementary files (Rummagene). Names were converted to human gene symbols, whatever the organism studied; row order is not kept.

Genes (205): AADACL3, AADACL4, ACAP3, ACOT7, ACTL8, ACTRT2, AGMAT, AGRN, AGTRAP, AJAP1, AKR7A2, AKR7A3, AKR7L, ALDH4A1, ANGPTL7, ANKRD65, ARHGEF10L, ARHGEF16, ARHGEF19, ATAD3A, ATAD3B, ATAD3C, ATP13A2, AURKAIP1, B3GALT6, C1QTNF12, C1orf159, C1orf167, C1orf174, CA6, CALML6, CAMTA1, CAPZB, CASP9, CASZ1, CCDC27, CCNL2, CDK11A, CDK11B, CELA2B, CEP104, CFAP107, CFAP74, CHD5, CIROZ, CLCN6, CLCNKA, CLCNKB, CLSTN1, CPLANE2, CROCC, CTRC, DDI2, DFFA, DFFB, DISP3, DNAJC11, DNAJC16, DRAXIN, DVL1, EFHD2, EMC1, ENO1, EPHA2, ERRFI1, ESPN, EXOSC10, FAAP20, FAM131C, FBLIM1, FBXO2, FBXO42, FBXO44, FBXO6, FHAD1, FNDC10, GABRD, GPR153, GPR157, H6PD, HES2, HES3, HES4, HSPB7, ICMT, IFFO2, IGSF21, INTS11, ISG15, KAZN, KCNAB2, KIAA2013, KIF1B, KLHDC7A, KLHL17, KLHL21, LRRC38, LRRC47, LZIC, MAD2L2, MASP2, MEGF6, MFAP2, MFN2, MIB2, MICOS10, MIIP, MORN1, MRPL20, MRTO4, MTHFR, MXRA8, NADK, NBPF1, NMNAT1, NOC2L, NOL9, NPHP4, NPPA, OR4F5, OTUD3, PADI2, PARK7, PAX7, PDPN, PER3, PERM1, PEX14, PGD, PIK3CD, PLA2G2C, PLA2G2D, PLA2G2E, PLA2G2F, PLCH2, PLEKHG5, PLEKHM2, PLEKHN1, PLOD1, PRAMEF1, PRAMEF12, PRAMEF14, PRAMEF15, PRAMEF17, PRAMEF19, PRAMEF2, PRAMEF20, PRAMEF9, PRDM16, PRDM2, PRKCZ, PUSL1, RERE, RNF186, RNF207, RNF223, SAMD11, SCNN1D, SDF4, SDHB, SKI, SLC25A33, SLC25A34, SLC2A5, SLC2A7, SLC35E2B, SLC45A1, SLC66A1, SPATA21, SPEN, SPSB1, SRM, SSU72, SZRD1, TAS1R1, TAS1R2, TAS1R3, THAP3, TMCO4, TMEM201, TMEM278, TMEM52, TMEM82, TNFRSF14, TNFRSF18, TNFRSF1B, TNFRSF25, TNFRSF4, TNFRSF8, TNFRSF9, TP73, TPRG1L, TTC34, TTLL10, UBE2J2, UBE4B, UBR4, UQCRHL, UTS2, VPS13D, VWA1, VWA5B1, WRAP73, ZBTB17, ZBTB48
Column: Table_6.xlsx-VCF_Variants_Master_File-Gene

Genes (206): AADACL3, AADACL4, ACAP3, ACOT7, ACTL8, ACTRT2, AGMAT, AGRN, AGTRAP, AJAP1, AKR7A2, AKR7A3, AKR7L, ALDH4A1, ANGPTL7, ANKRD65, ARHGEF10L, ARHGEF16, ARHGEF19, ATAD3A, ATAD3B, ATAD3C, ATP13A2, AURKAIP1, B3GALT6, C1QTNF12, C1orf159, C1orf167, C1orf174, CA6, CALML6, CAMTA1, CAPZB, CASP9, CASZ1, CCDC27, CCNL2, CDK11A, CDK11B, CELA2B, CEP104, CFAP107, CFAP74, CHD5, CIROZ, CLCN6, CLCNKA, CLCNKB, CLSTN1, CPLANE2, CROCC, CTRC, DDI2, DFFA, DFFB, DISP3, DNAJC11, DNAJC16, DRAXIN, DVL1, EFHD2, EMC1, ENO1, EPHA2, ERRFI1, ESPN, EXOSC10, FAAP20, FAM131C, FBLIM1, FBXO2, FBXO42, FBXO44, FBXO6, FHAD1, FNDC10, GABRD, GPR153, GPR157, H6PD, HES2, HES3, HES4, HSPB7, ICMT, IFFO2, IGSF21, INTS11, ISG15, KAZN, KCNAB2, KIAA2013, KIF1B, KLHDC7A, KLHL17, KLHL21, LRRC38, LRRC47, LZIC, MAD2L2, MASP2, MEGF6, MFAP2, MFN2, MIB2, MICOS10, MIIP, MORN1, MRPL20, MRTO4, MTHFR, MXRA8, NADK, NBL1, NBPF1, NMNAT1, NOC2L, NOL9, NPHP4, NPPA, OR4F5, OTUD3, PADI2, PARK7, PAX7, PDPN, PER3, PERM1, PEX14, PGD, PIK3CD, PLA2G2C, PLA2G2D, PLA2G2E, PLA2G2F, PLCH2, PLEKHG5, PLEKHM2, PLEKHN1, PLOD1, PRAMEF1, PRAMEF12, PRAMEF14, PRAMEF15, PRAMEF17, PRAMEF19, PRAMEF2, PRAMEF20, PRAMEF9, PRDM16, PRDM2, PRKCZ, PUSL1, RERE, RNF186, RNF207, RNF223, SAMD11, SCNN1D, SDF4, SDHB, SKI, SLC25A33, SLC25A34, SLC2A5, SLC2A7, SLC35E2B, SLC45A1, SLC66A1, SPATA21, SPEN, SPSB1, SRM, SSU72, SZRD1, TAS1R1, TAS1R2, TAS1R3, THAP3, TMCO4, TMEM201, TMEM278, TMEM52, TMEM82, TNFRSF14, TNFRSF18, TNFRSF1B, TNFRSF25, TNFRSF4, TNFRSF8, TNFRSF9, TP73, TPRG1L, TTC34, TTLL10, UBE2J2, UBE4B, UBR4, UQCRHL, UTS2, VPS13D, VWA1, VWA5B1, WRAP73, ZBTB17, ZBTB48
Column: Table_6.xlsx-VCF_Variants_Master_File-Gene_symbol

Genes (205): AADACL3, AADACL4, ACAP3, ACOT7, ACTL8, ACTRT2, AGMAT, AGRN, AGTRAP, AJAP1, AKR7A2, AKR7A3, AKR7L, ALDH4A1, ANGPTL7, ANKRD65, ARHGEF10L, ARHGEF16, ARHGEF19, ATAD3A, ATAD3B, ATAD3C, ATP13A2, AURKAIP1, B3GALT6, C1QTNF12, C1orf159, C1orf167, C1orf174, CA6, CALML6, CAMTA1, CAPZB, CASP9, CASZ1, CCDC27, CCNL2, CDK11A, CDK11B, CELA2B, CEP104, CFAP107, CFAP74, CHD5, CIROZ, CLCN6, CLCNKA, CLCNKB, CLSTN1, CPLANE2, CROCC, CTRC, DDI2, DFFA, DFFB, DISP3, DNAJC11, DNAJC16, DRAXIN, DVL1, EFHD2, EMC1, ENO1, EPHA2, ERRFI1, ESPN, EXOSC10, FAAP20, FAM131C, FBLIM1, FBXO2, FBXO42, FBXO44, FBXO6, FHAD1, FNDC10, GABRD, GPR153, GPR157, H6PD, HES2, HES3, HES4, HSPB7, ICMT, IFFO2, IGSF21, INTS11, ISG15, KAZN, KCNAB2, KIAA2013, KIF1B, KLHDC7A, KLHL17, KLHL21, LRRC38, LRRC47, LZIC, MAD2L2, MASP2, MEGF6, MFAP2, MFN2, MIB2, MICOS10, MIIP, MORN1, MRPL20, MRTO4, MTHFR, MXRA8, NADK, NBL1, NBPF1, NMNAT1, NOC2L, NOL9, NPHP4, NPPA, OR4F5, OTUD3, PADI2, PARK7, PAX7, PDPN, PER3, PERM1, PEX14, PGD, PIK3CD, PLA2G2C, PLA2G2D, PLA2G2E, PLA2G2F, PLCH2, PLEKHG5, PLEKHM2, PLEKHN1, PLOD1, PRAMEF1, PRAMEF12, PRAMEF14, PRAMEF15, PRAMEF17, PRAMEF19, PRAMEF2, PRAMEF20, PRAMEF9, PRDM16, PRDM2, PRKCZ, PUSL1, RERE, RNF186, RNF207, RNF223, SAMD11, SCNN1D, SDF4, SDHB, SKI, SLC25A33, SLC25A34, SLC2A7, SLC35E2B, SLC45A1, SLC66A1, SPATA21, SPEN, SPSB1, SRM, SSU72, SZRD1, TAS1R1, TAS1R2, TAS1R3, THAP3, TMCO4, TMEM201, TMEM278, TMEM52, TMEM82, TNFRSF14, TNFRSF18, TNFRSF1B, TNFRSF25, TNFRSF4, TNFRSF8, TNFRSF9, TP73, TPRG1L, TTC34, TTLL10, UBE2J2, UBE4B, UBR4, UQCRHL, UTS2, VPS13D, VWA1, VWA5B1, WRAP73, ZBTB17, ZBTB48
Column: Table_6.xlsx-Missense_Variants-Gene_symbol

Paper: PMC12179083 (part 4 of 4)
